Paper: PMC5062961
Gene lists read by software from the paper's tables and supplementary files (Rummagene). Names were converted to human gene symbols, whatever the organism studied; row order is not kept.

Column: supp_gkw512_nar-01087-z-2016-File011.xlsx-pathways_myod_only_prolif_down-genes_in_overlap_names
Caption: SUPPLEMENTARY DATA
Genes (7): SCN2A NIT2 MSMO1 RND1 DCP1A AP1S1 TFB1M

Column: supp_gkw512_nar-01087-z-2016-File011.xlsx-pathways_myod_only_diff_down_tx-genes_in_overlap_names
Caption: SUPPLEMENTARY DATA
Genes (12): RND1 CCNB1 CES2 SLC25A20 GINS4 SUMF1 PANX1 KLC1 CHKB ELP2 MLH3 GPHN
